Paper: PMC11647910
Source: Rummagene, which extracts columns of genes from supplementary tables. Genes are given as human symbols even where the study used another organism, and not in the table's order.

Column: ndt-20-2433.nxml-Table_3-Gene
Genes (17): PINK1, PRKN, YME1L1, AIFM1, NRF1, MT-ATP8, MT-CO2, MFN2, NDUFV2, MFF, MAP1LC3B, OPA1, SIRT1, MFN1, FIS1, PHB2, TFAM
